Paper: PMC12457274
Source: Rummagene, which extracts columns of genes from supplementary tables. Genes are given as human symbols even where the study used another organism, and not in the table's order.

Column: 43556_2025_Article_314.nxml-Table_1-Type
Genes (13): ALKBH3 ALKBH5 HNRNPA2B1 IGF2BP1 IGF2BP2 METTL14 VIRMA WTAP YTHDC1 YTHDC2 YTHDF2 YTHDF3 ZC3H13

Column: 43556_2025_Article_314.nxml-Table_2-m6A_regulator
Genes (14): ALKBH5 FTO HNRNPA2B1 IGF2BP1 IGF2BP2 METTL14 METTL3 VIRMA WTAP YTHDC1 YTHDC2 YTHDF1 YTHDF2 YTHDF3

Column: 43556_2025_Article_314.nxml-Table_3-Target
Genes (8): ALKBH5 FTO IGF2BP1 IGF2BP2 METTL3 YTHDC1 YTHDF1 YTHDF2
